Paper: PMC12721125 (part 48 of 164)
Source: Rummagene, which extracts columns of genes from supplementary tables. Genes are given as human symbols even where the study used another organism, and not in the table's order.

Column: peerj-13-20467-s006.xlsx-c5_go_v2023_2_Hs_symbols-Unnamed_115
Genes (1343): MT-ND3, CD24, SEMA4D, TBXAS1, GP6, FN1, GPS2, LOXL3, SMARCA5, SHANK1, BTBD18, MFSD2A, DHX36, KCNJ14, HACL1, MYO5B, PFKFB1, SIX1, PRRT2, H2BC12L, BANF1, BBS2, FKBP1C, PCDH8, KITLG, SLC18A1, CD79B, FTHL17, MYO10, DEPTOR, ZEB2, IL13RA2, ESRRB, CCDC40, FPR1, MBOAT2, SMC4, P2RX1, OFD1, KDM4A, CHRNA2, ERGIC2, EGFR, MAEL, NUP62, FOXJ1, LITAF, SPATA33, JAK3, EIF5, WASHC2C, NDUFV3, GATA5, COX15, ERCC1, SLC26A5, DEFB103A, PRC1, CCR7, INPP5A, CD44, MAD2L2, ZNF365, INSIG1, CFAP157, PINK1, CPNE6, RELA, H2AX, MT-CO3, WNT11, CBL, HCLS1, PNLIPRP2, VPS33B, STUB1, CSDE1, PGD, MTERF4, SLAMF1, MIER1, HTR1A, G6PC2, HNRNPU, MTTP, BAD, EPO, MEF2A, KLHL18, MTMR1, DYNC2H1, TELO2, MAGOHB, GRIN1, ATP6V1B2, UQCR10, RUFY3, OSBP2, CCDC61, PLA2G4D, GATB, MMP2, HAVCR2, SERPINA10, RPGRIP1L, DCP1B, CHMP4B, SERPINB13, MVK, CALY, SGPP1, TUBA1A, WWC3, RFX6, TAF1, TSEN34, ADH7, PHB1, GBP7, CCAR1, TBC1D24, BCL7B, RBM15, CAVIN1, MAP3K4, FLT3, LRP6, UBE2D3, BIN2, TAL1, MAG, GBP1, DKK3, OVGP1, PAN2, WNT9A, GSN, MMGT1, HMGA2, SMO, XRCC5, CYFIP1, INSR, EDNRB, RYK, DNAJA3, PTPRN, DGKZ, MED16, USP9X, LEPR, UBXN6, COL3A1, SLFN13, PLK1, PFDN5, FGFR2, MESP2, IFNB1, MYO1E, GATA2, STK39, NEU3, SNU13, ZFAND2A, IL36RN, DHRS9, KRIT1, DMTN, MTCH1, ASIC4, PLSCR3, KIFAP3, FZD2, GABRB2, H4C6, BRD1, UBE2N, VPS26B, PIN1, SNX27, PRKCE, CFHR2, NAIP, CBY1, CSNK1A1, CXCR2, TENT2, KIF4A, EDN3, SEMA4C, SLC5A4, B4GALT5, EGR1, ANTKMT, RIPOR1, KPNA5, CHN2, MRPL35, NTNG1, SLC2A1, MTHFD2, TXLNG, CD3E, CGAS, MYBPC3, EDNRA, TMOD3, GLRB, THY1, HSD3B1, SKI, CNOT7, EPHB1, ATP6V0D1, FOS, TACR3, PARP9, OSR1, TMEM39A, MAPT, NPFFR2, KMT5C, INPP5B, KCNS2, SAMD4A, DOC2A, DVL3, SCN3B, SPDL1, GFRA1, RHOT1, CTNNB1, IFNA8, LPCAT4, NOD2, DIS3, FGL2, ATP6V0B, CD200R1L, DLAT, KNTC1, MYLK3, ATF2, KRTAP13-2, DDX59, FASLG, KHNYN, POLDIP3, STX4, IL3, KIF17, CSH1, RAPGEF3, PDHA1, CASR, RBMX, ZNF830, LHCGR, GAL, S100A9, TGFB1, TGFB3, CDH5, SIRT3, BCS1L, RALA, RHOBTB3, PIK3IP1, KCNN2, SORBS2, MFAP2, LIN7A, EFNB2, CDKL4, CYC1, HECW1, DAG1, RB1, ISL2, JAGN1, HLA-G, PRKD1, MYOCD, MMP1, FOXN1, QRSL1, CCT6A, BRCA1, NGFR, RIF1, P2RX4, GRIP1, PYCARD, CTSC, OSM, RXFP3, FMN1, DLX2, PSMD10, TLR9, SRSF7, EPB41L3, CCL5, ALDH1A3, PARN, HGF, CAV3, RIPOR2, SLC6A11, ATP5F1C, ENTPD7, PTK2B, NR2F2, PRIMPOL, MORC4, TAPBPL, RAB11FIP4, ATAD3A, CLIP3, WDR13, PEAR1, NET1, PLEKHA1, CNOT6L, RFPL4AL1, HOXA13, SLC46A2, EREG, VAC14, APC, THBS1, ERO1A, LPCAT1, BCL2L1, ROM1, CHRNA7, GUCY1B1, SCART1, INHA, CXCL10, CD300A, BCOR, IGF1R, QKI, ZDHHC11B, BDNF, TERF2, INO80, DOP1A, HACD2, MEGF8, BRSK2, TFAP2B, TBL1X, RHOD, EPS8L3, LRRC55, TRIB3, EIF3E, CNFN, SSUH2, LCP1, RRAGB, USP10, SLC17A8, KIF9, KMT5B, SPIN1, KNL1, BLM, STMND1, KCNT2, DIS3L2, SLC2A4, HNRNPR, BMP4, ELOVL4, KREMEN1, GIP, INSIG2, PPFIA3, SYAP1, CPSF3, PDE4A, FOLR2, CEL, RIGI, HGS, PHLDB1, PTGIS, MT-ATP6, SYCE3, SFRP1, RIMS2, FOXO4, BDKRB1, NDFIP1, SESN2, PNLIP, GTF2I, COQ8B, BAG5, PRPF6, DOK3, PLXNB2, MMP14, REC8, HOXA7, MREG, CLDN3, CALR, PF4, GPLD1, PHETA1, DAPK2, IGF1, BPIFA1, OR2A7, IL33, SLC38A4, LMNA, CYP2E1, BECN1, GGA3, UBQLN1, ECHS1, NR1H2, RAB34, GLRA1, FSTL3, HCK, UBQLN4, C8orf44-SGK3, LIAT1, GJC1, GPSM3, CARD16, DYNAP, MB, SLC4A3, SPIRE2, INTS5, WNT4, STC2, MEX3C, PTP4A2, MAP1B, SLC25A38, CHD2, GABPA, WNT10B, GMFB, MEAF6, RPAP1, MTG1, CUL2, OR14I1, NRP2, PANO1, FBXO5, BCL2L12, XRCC3, CACNA1A, CYP27B1, NT5C1A, XRCC4, CES5A, FOLR1, MC3R, NELFE, ST3GAL6, CCDC63, UQCRC1, SIGMAR1, EBF3, PRKN, RGS14, BCL10, CCDC78, LARGE1, SCNN1G, TMED6, RBM39, FLNA, PRKACA, FLI1, CKMT1B, ATP2A2, APOA4, SDHA, DSCAML1, MSH2, ARIH2, BNIP3, CRX, RNF139, AMD1, NTRK3, GNRHR, CDKN1A, SERPINE1, CLEC7A, PHLPP2, TMEM98, METTL3, TMEM67, BTG2, PPP3CB, DDX5, FASTKD5, ATP1B2, GAA, BID, PLAU, CCNB2, GSK3A, PSAP, VPS18, DYRK2, CACNG2, PLSCR4, BCR, CDK7, ATP6V0D2, CEP72, ADCY5, AVPR1B, PLEKHA7, IGL, LHX3, VPS4A, PRKCD, SAP30, EPHA1, PSMD1, PKP4, CDK4, CEP43, CCNY, KCNJ10, PRDX1, SCYL2, DUSP22, DGAT2, PTK7, KDM4E, CHRNB2, NOSTRIN, CLDN19, ENO1, SLC22A24, KATNAL2, RHBDF2, ENY2, RPH3AL, ELOVL6, H6PD, VSIR, VPS72, LILRB2, CDH1, DUSP7, MC4R, RHBDD1, GSK3B, KANK1, HORMAD2, SLC25A14, EHD3, MEOX2, FEM1B, JAG1, FUT1, IWS1, DNMT1, PDCD6, CCT2, PTCD1, FAM76A, GRINA, SOX2, CPE, PDGFA, ERC1, CACNA1I, MPV17L, COL6A2, PDCD4, OLA1, IL12RB1, IFNA21, EIF2AK2, COL11A1, DZIP1, GPC5, MT1B, NR4A2, FLT3LG, IFNG, TMEM53, WNT5A, MAPK1, MYOM2, CAPZA3, STAT6, MGMT, DOCK8, KCNJ8, EZH1, TAF11L13, LILRB1, NLRP10, DNAI1, RARG, PIBF1, ASB2, SLC7A6, NGF, TBK1, KCTD8, GCN1, STX2, BMAL1, TAP2, DPY19L4, ETS2, CAPN10, ITGAM, NFE2L2, EIF3CL, ARID5B, BMP7, FBLN1, OR13C8, HTR7, MARK4, IRAK1, GMFG, NOS3, ATP11A, SPINT2, PADI4, BMP5, ATP6V0A2, GNA13, BTC, SIX3, STMP1, PSMD4, LTF, TSNAX, PLA2G10, MAP3K5, MAFF, HSD17B12, GATA4, CYP4A11, NME2, CITED2, MRE11, ETFDH, BLOC1S6, DDT, SLC38A7, FAM3A, MYC, PTPN2, SPIDR, P2RX5, MRM2, F11R, LEFTY2, DSCAM, ITPR1, CDIP1, ERCC2, ARHGEF2, BLNK, TYSND1, WDR81, ATG7, PYGB, DNHD1, CD74, PCNA, CEP97, SLC45A1, POGLUT3, CHAC1, CENPP, CC2D2A, CORIN, GARIN1A, BTN3A1, CDC42BPG, ZBED1, P4HB, FANCG, COPS4, ECM2, CDC42, MAP4K4, CSTF1, FLNB, HCN3, TIE1, TNC, IL1B, GNAI3, MACROH2A2, CTNNA1, GLB1, CBLL2, TOM1L1, SEMA5A, SULT1B1, PTPRS, DNAH11, GCNT7, HOXA5, TDO2, CTNS, RRAGC, SARNP, ARL13A, STAT5B, PGAM2, STX5, PHYH, TYMS, MPO, RIPK2, CHMP3, CCR5, DKK1, P2RY1, RACGAP1, PAX2, PCTP, IFNE, CAT, SVIP, CEACAM1, CTSZ, HLA-A, SLC38A5, ITGB6, ITGAV, KISS1, DSTYK, PCCB, ARHGAP4, NPR1, MCIDAS, GPR157, TRPV4, TNFAIP6, ATP2A3, METTL9, PTPRO, CIP2A, CPAP, LRRK1, PELO, ENPP1, JMJD6, DDR2, E2F1, SLC22A2, CX3CL1, PTGER4, ETAA1, LIPA, NKAP, SERPINB4, IL31RA, HLA-DOB, NPM2, NOTCH2, EID3, SPRY2, SNAP25, SPATA1, AGPAT2, KCNC1, SRF, DAAM1, SNX12, RANBP2, CTSG, CDK5R1, DLG1, PCSK1, KCNQ3, STAU2, ATP7A, SLIT2, PPIB, BCL2L11, CASP1, IFITM2, PMFBP1, SIRT6, CERS2, MISP, ARFGAP2, GALNT9, ST6GAL1, DRD5, MAPK7, HUNK, CALCOCO1, CAMK2N1, IRF2BP1, KDM2B, SATB2, FGA, HJV, TNF, FFAR4, IZUMO1R, IFNA17, MTAP, FERMT2, PKD2, CCL3L3, LAMP2, FLOT1, PEF1, ARID5A, NPHS1, TMOD1, LAMC3, SLC26A7, PKD1, RHOA, HIPK2, HCFC1, STRN3, RHPN2, INHBA, RAB31, CACNA1S, ODAD1, RIPK1, CCL19, MAP10, CORO1A, CWC25, CACTIN, NMB, SEMA4B, SLC25A25, DHRS7B, SHOX2, SPDYA, CNTNAP1, VANGL2, OPN1MW2, FSTL1, CD109, SLX4, SLC27A1, CDKL3, GLIPR2, STK11, LSM14A, CCNJL, SAMHD1, BRS3, NFATC4, GMIP, SEPTIN4, OPRK1, OR8U1, TMEM161A, CARM1, MAP2K4, CLIP1, FPR2, CPLANE2, SHH, CD59, CHRNB1, OAZ2, SEMA3C, SST, GPR149, SPON2, SLC19A1, IL2, CDK1, LPIN1, CXCL13, VPS4B, SCNN1D, KCNJ3, MAP2K2, KCNA2, NOS1, B3GNT6, TNKS, RAB8A, PLA2G2D, SLC4A1, COMT, NSF, CAD, RPTOR, PAXIP1, GNA11, ZFHX3, CDC5L, CASP9, NELL1, CNIH3, BAIAP2L1, CNOT2, PPP1R15A, HSPBP1, GSAP, CHD8, GBA1, FGF10, NPPC, TTC39C, HDAC2, ZBTB7B, NLRP2, FOXA2, FGR, MYO15A, NLGN1, PRDX3, CALM2, NEURL1, PAX6, IL22, GFAP, VAX1, CEMIP, ARID4B, ARFGAP1, SKIC8, CLASP1, NOX1, CRACD, HLA-F, PRKAG1, ILDR2, POLQ, CDC20B, SMOC2, IL17RA, PPP3R1, PCDH17, ATP2A1, CADM1, TREX1, SIPA1L1, TPGS1, HIF1A, EXOSC8, ZDHHC1, MIEF2, CHN1, PLD1, PAK1, TP53, FOXK1, NDST2, FOXA1, GALNT17, STAC3, FZD4, INS, CILK1, TADA3, LRRK2, TLR4, PHAX, TBX15, CEBPZOS, NUMA1, CCT4, NEUROD1, PICALM, CENPE, TBX2, SYT6, PPARG, CAND1, PPARD, GALNT8, TSPYL2, RNF13, FES, CDK2, CROT, MFN1, TGFBR3, SIRPA, PHOX2B, CFL1, PIP4P2, SEC16B, CCL7, G6PD, TSPAN6, CLEC17A, CALCA, CKAP4, CYP2A6, PROS1, SH3BGRL, PARD6B, MYCBP2, ARF1, IFIH1, HM13, UGT1A10, RBM3, PSMC5, FBXO22, CD1A, BCL2L10, DIP2B, SORBS1, SLC39A8, CDC73, PINX1, STAG2, SLC37A2, FJX1, RPS3, F11, HDAC1, CLIC4, RPS6KA2, SLC8A3, GRHL3, DDX11, IL1RAPL1, CALCR, NDEL1, RARA, DBNL, SYK, UCN, CPNE3, RORB, DNAJC15, CRYGC, LGALS3, ATRX, LOC102723407, CASP7, FXN, H2BC11, MIDN, CACNG8, CXCL11, CYP26C1, GREM1, OGT, HSP90AA1, ATP13A5, LRP3, ROPN1, SLC6A6, PGAP2, CLDN11, NUDCD2, SSH3, GK2, MAP1A, NEDD4L, EPB41L5, BBC3, PRKAG2, KIFC1, OXTR, AVEN, UNC13B, SMAD3, ATP6V0E2, C3, SLC17A9, IL1A, CDH15, TGFB2, USP16, UNC93B1, MED12, CALB1, TIAM1, CD160, TNRC6C, CCL18, ECRG4, TPR, CREB1, EIF4G2, HAGH, H3-3A, CXCR4, NPEPPS, NDUFB6, RAD21, TRAPPC3, ERFE, ZACN, CTNND2, CYP7B1, GRN, RNASEL, ULK2, ASCL1, TACC3, CASP4, MYOD1, LIG4, TUFT1, KRT84, CD63, IL13, EGF, FCRL3, DLGAP2, HACD4, SMARCD1, PCDHB12, CYP1B1, PCDH15, MAP1LC3C, POLD4, LGALS1, CLASP2, CCT5, SIPA1L3, PLCG2, CIAO2B, CDK5, BCAS3, XYLT1, PRRT1, COXFA4, DNM1L, SLC4A4, TOMM20L, BAK1, TFRC, HLA-DRB3, PARP1, TOMM70, SERPINI2, NELFA, ATP6V1B1, LEF1, TRMT61A, USP42, FOXP3, WDPCP, PIP5K1C, GGA2, RDX, HMGB1, LRP5, NOS2, PSMD7, NDUFB3, RNF167, C1QTNF12, RPS6KB1, TMEM102, ROR1, CD55, PRICKLE1, WFS1, AVPR1A, ARHGEF10L, ROGDI, KCNMB1, IHH, SLC7A5, EHD1, F2RL1, CXCL12, HSD3B7, IGF2, PDGFRA, KIAA0319, ATMIN, NCF1, FBXO45, QTRT2, MICALL2, NF1, IDI1, SLC10A4, STX3, HSPA1B, CHRNA3, ATP6AP1, RPS11, XCL1, CBX3, GNL1, MKKS, NOL6, RP1, DUSP10, RGS3, CPS1, CDH18, CDK5RAP3, PIK3R3, ARL2, OTUD3, GPSM2, USP47, ATP8B1, CBFB, CDC25B, SYT11, SDC1, BMI1, SPHK1, SERPINB9, PLPP6, EDN1, TRAF2, ITSN2, BRINP3, HNRNPA2B1, DNAJB2, HOXB1, DDX1, B4GALT3, SYT3, HMOX1, ATP11C, TNFSF11, IGF2BP1, OR1L1, GPAM, KCNH6, SLX1A, ELK1, RPL39, BEND3, ASH1L, ITPKA, WNT7A, PIM1, TWSG1, MDN1, GRAMD4, CHMP2B, BMPR2, HDAC7, PDE3B, CCL23, P2RX7, MEP1A, RIPK3, SCN4A, CORO1B, CORO2B, PRXL2C, BSCL2, SPHK2, TGFBR1, NPC1, SLC25A44, SCN5A, FBXL20, SLC6A1, GLUL, RDH13, NDUFS3, CLCN6, HDAC3, JAK1, HOMER1, HTRA2, F2R, RNF31, PLA2G3, GLP1R, NEK11, ARHGAP8, CXCL2, DMRTA2, RAC1, RSL1D1, CXCL5, GLI2, UBR2, SPACA5, FOXN3, MAFB, CTTN, JUP, NR1D1, CRBN, HYKK, HSPB1, AOAH, DXO, NCSTN, RPL27, GH1, CTLA4, DPYSL4, CLTA, PPP1R7, CD40, FAM81A, SLC45A4, EIF2B2, KHDRBS2, ATP11B, ASPN, SLC26A6, TRIM56, RAB3A, NKX2-5, SLC25A24, VPS41, APOBEC3A, COL4A2, HSPA5, CTSD, ZNF385A, WDTC1, CCK, SEMA6B, SLC12A9, LGALS8, DNAAF2, CATSPER2

Column: peerj-13-20467-s006.xlsx-c5_go_v2023_2_Hs_symbols-Unnamed_116
Genes (1341): DIS3L2, CXCL2, DLX5, SFRP1, HSP90AA1, CLEC4D, EDNRA, FOXG1, CALCR, GOLPH3, MMRN2, SCARB2, CDK11A, STATH, UPF1, CX3CL1, KDM2B, NOS2, GALNTL5, GNRH1, PRKACA, NKX2-1, TGFBR2, SUPT3H, RPL39L, SLIT2, TG, PSME4, CPEB2, IMPA1, PRKCE, STIM1, PCM1, NEURL1, PLSCR5, POLDIP2, CD8A, NELL2, SERPINC1, RTTN, SLC18A2, ATP5IF1, PHEX, NSUN6, LGI4, SLC38A5, BTBD3, ASIC5, MAJIN, BCL2L2, CCL24, NUP62, TMEM102, FUT7, TRIM63, UBR1, TTF1, CNOT3, CAB39, FGF2, LGMN, INTS9, ITGB8, CCL21, CNTNAP4, IFNE, CPNE9, SLBP, PPP1R15B, EIF2B1, SMC5, CORO1A, CALCOCO2, BTK, TP53BP2, MIF, SCIN, ITM2C, HABP4, MLH1, LIF, BCL3, CACNG3, OCRL, PUS1, MIOS, GALNT9, PEF1, CASP8AP2, PLK1, GRIN1, SLC30A5, PEBP1, BAP1, ZDHHC11, SLC30A8, DMTN, WDR19, ZNF207, CSH2, SLC30A1, CYLD, USP25, DNAH12, DHX33, FYN, P2RY2, DRD5, FGB, VMA22, HS3ST5, GNAQ, KDM5A, PLD2, ZMYND8, CEP57, AVP, PADI6, TAF11L14, TBX21, CEP120, PHETA2, ERLIN1, FURIN, IRS2, FSTL4, EIF2B4, CMTM5, RP1, MET, GIT1, TP53INP1, DRC2, ICAM1, GJC2, MIGA2, DMRTB1, COPS5, MDM2, ARFGAP3, CEP89, KRT85, BICC1, SLC1A1, PLXNA2, CFTR, GLT6D1, CAPN2, HNRNPA1, CALCRL, TADA3, KHDRBS3, KIF1A, UBA52, CAMSAP1, PLA2G2E, HNRNPA3, NEU4, STXBP1, INPP5B, NDUFB7, CEP85, MTG2, DKKL1, MED17, TARBP2, ATP7B, HACL1, SRP54, DENND6A, HAP1, SOAT1, SOX10, FUT2, EDEM1, ARID5A, NOS1AP, EPHA4, DDRGK1, SKOR2, SOD1, FOXK1, PHYH, VEGFA, HRG, CPNE3, CDK5RAP2, STOML2, IFNA2, MDGA1, RNF111, KLC3, ENY2, GLI3, WNT4, BECN1, BTN3A2, RPS19, RBBP4, SREBF1, CRYAA, GAK, ATP2A2, DISC1, CHL1, PARG, CCND3, WT1, PELO, SEMA4C, ICMT, SYK, FTL, ZYG11B, S100B, USP44, EIF2AK4, MTM1, KIT, GNAL, TLX2, CAPZB, F2R, FOXM1, KCNJ11, DOK4, GALNT18, TIRAP, IGFBP3, RGCC, DUS3L, PPP1R8, CD200, MLST8, TNFSF18, CD207, CDH16, PTP4A3, ECT2, BAIAP2L2, SEMA4D, VPS4A, GDAP1, S100A12, NTRK2, SERPINB2, TAF1, PARK7, CHRNA7, PACRG, HAX1, CUL3, CPNE4, GUCA1ANB-GUCA1A, NOL8, STAT6, HCN4, PGAP3, SNTA1, SRC, BRMS1, PRKD1, PLA2G1B, PLCG2, SOX6, LPIN1, CAAP1, RPE65, B4GALT4, HSPA6, BAIAP2, CAPRIN2, GBA1, MRPL36, CASR, SLC26A11, CACNA1B, ERMN, CDC25C, BTG3, PLA2G4E, B3GNT7, EPS8, MAEL, FER, MTCL1, RIPK3, CDC45, LIPA, CCL4, EFHB, CHMP3, STIP1, TMED7, FCN1, PTPRN2, GSAP, ATF5, MT-ATP8, HCRTR1, KMT2A, NKX2-8, PDE4B, ATOH1, MCIDAS, EGFR, SLC4A5, PAIP2, WNT11, HTR1B, GK5, GPNMB, NPPC, CYP4F12, DDX21, MPHOSPH8, IMPG2, CXCL9, LPCAT2, FAAH, GGA3, ARHGAP9, CDH5, RAB8B, RAMAC, IL34, NUMA1, UEVLD, JAK2, NRBP2, BANK1, KIFC2, ROPN1B, MT-CYB, KCNN3, SPRY2, P2RY1, TERT, FPR1, CYP51A1, EOMES, BCL2L10, BCAN, SLX1B, SNX3, MACROH2A1, SIRT6, FBXO5, GJC3, HSD11B2, UBR5, MECP2, WNT6, NELFE, TJP2, CNOT7, BCL2, FADD, MMP3, CNOT1, WDR62, RHOT2, USP9X, SLC37A3, FIP1L1, STX4, CD2, SFRP2, MAFB, FZD10, PRSS22, PDE9A, IRF2BPL, HEATR3, YY1, CDT1, CFHR3, GALR2, KPNB1, ATP6V0E1, GABBR1, PRNP, ARL13B, BTBD18, BORCS5, RXFP2, NRP1, MTOR, RALBP1, PRDX2, LPAR1, OSR2, PSAPL1, TSPYL5, FLNA, CASP8, POLR2G, IL1RAPL2, FFAR1, TNF, MAPRE3, MAPK1, TNFRSF1A, RPS12, PRICKLE1, PACSIN1, OCLN, MSH3, ATP2C1, PDHA2, BCL7C, LILRB4, TBC1D21, PTTG1IP, CCT7, ELN, LBX1, SRSF6, DOCK8, MFAP4, EPHA3, SAP30L, IGF2BP2, C3, OSBP, SMO, NKG7, PHLDB2, LPGAT1, CDC42EP5, DDX6, CWC27, CDK1, HSPB7, RNF168, NFE2L1, SYT4, RGS4, BLVRA, FUCA2, CCKAR, DLD, GLUL, SLC13A1, PURA, SESN3, RHNO1, NEUROD1, CRADD, MMAB, MFAP1, EARS2, MYO18A, PKD2, MT-ND4, PRKCI, PPIC, NDRG1, NFATC2IP, CHRNB2, CD6, NKX6-1, ZEB2, MGP, MAP2K4, CYP2U1, PHGDH, SLFN14, CXCL3, JAM3, RNF8, PCDHB13, KMT2E, SIRPA, SUGT1, CACNG4, NIN, ARF6, SETD2, ANXA6, TSLP, PGAM1, IL37, MAP1B, GNLY, PLEKHA1, CHP1, EIF4A3, CSNK1E, YAP1, SORL1, COQ2, RORB, GPC1, HOXB2, NOTCH1, MAP3K13, FBXO40, RET, P2RX6, MYO1G, PHB2, MORF4L1, SPATA16, LPIN2, CBARP, FFAR4, CMA1, DEAF1, B4GALT6, MEP1B, HEG1, DDX39B, PDZD7, CXCL6, FOLR3, RAB4A, CD34, DCAF13, SYCP1, MTMR14, NPPA, CALD1, PIDD1, FASLG, SGCD, CTNND2, CDC23, MGMT, GHSR, CS, CD84, KMT5C, PLXNB1, TNKS2, ZFYVE19, BEGAIN, AGPAT3, SLC25A40, CHRNA3, DSCAML1, CDK2, PTGS2, HDAC6, GREM1, HIPK2, BSG, LRRTM2, KDELR1, GLP2R, DAB2IP, CASP6, CYP2A7, NDUFB4, KCNIP2, GNL3L, PIK3C3, NT5C1B, JKAMP, DRC7, CLPB, CRIPTO, TOMM20, CARD9, DIPK2A, KIF4B, SLAMF1, SERP1, TSN, SNU13, MAPK3, DISP3, CD44, HJURP, ERBB2, RBM41, ETNK2, TP53, TMEM41B, PDCD2, ERCC6, GMFG, HACD3, RTN4R, MBOAT7, RACK1, IFNB1, KCNS3, BRINP1, PDK2, JUNB, STRN, FLOT2, HLA-DPA1, SUN1, MED13, PKIB, NFE2L2, PHF10, NLRP12, H4C8, TMEM65, CCNI, RANBP3, EHD3, ST14, CARNS1, CBLB, H2BC9, APOBEC3B, WIPI1, HEMK2, PAN3, NLN, LEPROT, CTNNBL1, CHD7, HIF1A, COL4A3, SLC6A1, MYLIP, CHTOP, SERPINB9, CATSPER3, RDH10, KCNU1, SLC8A1, CAMK1, GPR155, CTSG, CCL19, PPP3CB, ITPR2, H3-3B, BBS4, ROR2, SLC2A5, CACNA2D4, DPYSL5, ATM, SLC6A3, IL18BP, CNN3, PTPN22, CDC6, KNG1, DYNC2LI1, CPLX1, PDGFC, TNFSF14, CLTC, LRP5, PTEN, ASIC1, OR10J1, CDH3, IL21, CDK5, HCK, SMARCD2, THOC1, CLIP1, HECW2, GNL2, HLA-B, ADHFE1, DVL1, LILRB3, SEC13, ALDH1L1, ASB5, IL3RA, CRTAM, CLPX, MYBPHL, COL11A2, BRD7, STK33, ATAD5, SMAD3, AMPD1, MAD2L2, WAPL, PYGL, KCNN4, ADCY6, HEATR1, LAMTOR1, SLC16A7, INSR, CSNK1A1, CD27, PRKAA1, RARA, KIAA0319, EEF2K, TRAPPC3L, GATC, ATP6V1C1, NPR2, KNTC1, CYFIP1, PTN, MYO1A, PAQR7, CD164, BUB3, APOA5, MISP, CHRNA4, BHLHA15, F2RL2, SLC39A12, EPC1, PMVK, NMBR, KDR, IL22RA1, SLC25A31, PDGFRB, RGMA, EZH2, MMP9, BCL6, UQCRFS1, DLGAP5, COL4A1, PPARGC1B, TGFB1, HNRNPU, SELENOO, PUM1, STMN1, LTF, MOAP1, ARHGEF11, UBE2O, SLC25A47, S100A14, PPIB, GREB1L, UBE2C, SLC2A4, BMP2, SMPDL3B, MYOC, GPER1, SERINC3, TOP2B, RFLNA, IRX5, UNC5CL, PLAG1, TWNK, NEK2, FRMPD3, IKBKB, EPHB2, MRM3, GSDME, SIX2, CD19, P3H1, FHL1, FPR2, LPO, ERGIC3, CFAP206, SLC7A8, GRXCR1, RELA, DSE, GPHRA, CALR3, PNPT1, CDH19, SQSTM1, STAT5B, ODAD2, HUWE1, PID1, HLX, NLRP3, CLDN2, CARTPT, SIM1, ATP6V1B2, IL2, NDUFA5, DAPK3, CFL2, CDK7, RPS3, IL31RA, CBX4, CSF3, KATNB1, RNF126, NLRP10, OR13C9, ATP13A1, GPRC5B, PTGR1, PKHD1, ZP3, TWIST1, EFEMP2, BMPER, INPP5D, LCE1D, CCAR2, HOXB3, TOMM22, IGFBP5, CCDC8, SCRIB, BMAL2, TFAP2A, CHKA, RND2, CLCN3, WAS, UCP2, STK11, PDE3B, PRRT2, SLC6A12, STIL, PTGES2, SLC45A2, CEP76, PECAM1, TGFB2, RPL27A, MEF2C, SLC2A2, CALM3, SERPINA5, CALR, LHX4, SLC46A1, NR0B2, SHANK3, FOSL1, DYRK1A, HYAL1, TOB2, FEM1C, EDNRB, EP300, NTS, SUPT5H, CD1B, POFUT3, FABP4, SOX9, IGF2, WASHC5, DGKA, HCFC1, LRG1, SLC27A1, PKD1, BGLAP, RBMXL1, TNFAIP3, CHRNA9, PLXDC1, UGT1A3, MELTF, INAVA, SMAD7, CCL8, NUB1, CYP27A1, ZER1, SHOX2, PGAM4, MAP2, SLC25A26, FOXE1, GATA3, ERC2, LATS1, CC2D2A, SLC30A2, SLC4A10, UHRF1, HLA-G, FOXL2, CLCC1, RASIP1, MTPAP, PNLIPRP1, SYT7, AXIN1, DRC1, RNF152, RXFP4, EMD, SEC14L1, CAV1, MAGED2, NIPSNAP2, KCTD9, VAX1, KCNJ4, ORC1, TIAM1, IFNG, TNFRSF11A, DCAKD, CYP8B1, EIF3D, FGA, TBR1, PSEN1, SMARCAL1, CLASP1, ZDHHC12, LIG3, BIRC6, RAD50, ATP2B1, GRAMD4, SH3RF2, ECI1, EDA, OR2AE1, CYFIP2, IL20, CD36, DPP4, ATP11C, BDKRB2, GNA12, SLC5A5, CACUL1, BAG4, DNAJC19, CHMP4A, STAB2, IDI2, DPYSL3, PFAS, RICTOR, HOMER2, CDK5R1, SULT1C3, STX6, CDK8, MCOLN3, CDKN2AIP, VMP1, BEX3, GPAM, PHB1, CERT1, BABAM2, CX3CR1, ARPC1B, GABRB3, LRRK2, DGAT2L6, CHD3, ROCK1, NMS, RIC8A, NASP, PKP2, PCSK2, SFN, FZD5, IL15, DOCK3, NR1H4, ALDH1L2, TNFRSF14, EHD2, SAE1, MYPOP, DPYD, CCNO, ELOVL7, BICD1, SLC38A8, ERN1, OR8U3, HLA-DRB4, DKK2, CCT6A, USP48, MMP2, RNASEK, APOA4, SMARCB1, HYAL2, EBAG9, EME1, MAPK11, NF2, GRIN2A, MIER2, SIX4, EDN1, BRAF, PRKAG2, VDR, HES1, ZC3H12A, C1QTNF3, CCR7, DCP2, SCN4B, EPHA2, METTL16, CLCN7, EXOSC9, RBP4, LOC102724971, STX3, NR2E3, CBX1, NOS3, RAD51AP1, TERF2IP, LEF1, SCAF8, IL6, TMPRSS6, MBTPS1, KRTAP13-3, PCLO, NAAA, HADH, DUSP1, NRROS, DNAAF4, EBF4, E2F7, ATP6AP2, FLOT1, NOP53, ATP1B3, FKBP8, HSF1, GCLC, EFNB3, POMGNT1, NR2F6, CYP2W1, CD5L, SGPP2, TAOK1, RHOG, PNPLA1, SLC4A8, FKBP1A, CAMLG, CDC42, IFITM3, PRG3, PRPF8, NDN, RAG2, IFNL1, SLC8B1, TRIM65, NOTCH2NLA, CSTF2, DNMT3A, LCTL, INHBA, KPNA6, OAZ3, CTSK, FGR, TLR9, SRSF9, CDKL5, ZBTB16, PLD1, COL6A3, BCL2L13, GSK3B, F7, CLN3, PDGFB, PLA2G3, RRAGC, ARFGAP2, IL20RB, ARK2N, TRIOBP, TBX19, ECSCR, CD4, MYBL2, MTHFD1, SEMA6C, SCNN1G, PKIA, PELI3, NDUFS4, FAM76B, CPLANE2, DLGAP3, CTRB1, DKC1, RDH14, OPRD1, PAX8, KLHL10, ATP6V1A, LYN, CSNK1D, BMP7, KCNJ15, GPC4, KCNC2, BLTP2, TEK, TPPP, ATP9A, XRCC5, GLRA2, CLEC2B, LETMD1, LIN7B, CCDC3, RAC3, CLASP2, TAF8, RIC1, VAX2, HNRNPR, DPY19L3, UQCR11, CCR8, MT1E, GLI1, ASS1, HSPA1A, CDKN1C, GARIN1B, IFNA4, P2RX7, GSK3A, TMOD2, FEZ1, SPACA5B, FOXO4, WASF3, TH, BMP5, VPS4B, SDHB, RECQL, RAB11FIP5, NOS1, DGKZ, IL1RN, CCT3, HDAC2, YIPF1, C3orf62, PPP1R18, ATP6V0A4, MC5R, ULK3, SEC22B, PPARGC1A, CENPT, CES1, CLCN4, BST1, RAB3B, INHBB, NCKAP1L, OR1A2, TRMT61B, ARL6IP1, VSIR, MPV17L2, PLSCR4, FOXO3, FBXL2, TICAM1, GHITM, TOB1, DOP1B, HSD3B2, CCDC61, IL1RAPL1, KALRN, ENPP1, EGF, FZD4, IRS1, F11R, EGR2, CLDN1, ASF1A, WNT5A, KCNB1, PLK3, ATP7A, TBX2, NR1H3, ITGB1, NTNG2, TRAF6, SDCBP, USP11, CKAP5, BNIP3L, CAMP, PPP3CA, WDR1, APEX1, ATP6V0C, PHLDB1, TNFRSF21, FBXO45, CNOT8, HSPA1L, USP9Y, SLC25A18, RAPGEF6, F3, TMEM258, PTPRU, PMEPA1, LRFN5, RRAGD, LTBP4, IRAK4, AURKA, MSN, PDE2A, INO80B, FLT4, HSPB8, H2BC12, KDM1A, OR1L3, TTBK1, NF1, KIDINS220, RSAD2, PSMC6, SLC6A7, CAPN1, CKMT2, PARD6G, ARIH2, SAXO6, RPTOR, SLC3A2, MFN2, CHODL, IPO5, DNM2, PIP5K1A, CDK5R2, CDK10, PBK, H2BC21, IL13RA2, CTSH, MAPK14, ATP5F1D, GHRHR, MALT1, UACA, ZMAT2, CXCL12, CR1, SLC12A1, ZBTB7A, GAS7, SIRT1, CPAP, IL17RC, CRYGD, GHR, DAB2, CIT, UBA6, IDE, EGR1, DEFB103B, BRIX1, GPC3, ARHGAP40, POU3F2, SELENON, MYORG, COX4I1, MAPT, MYO5C, HM13, HRAS, OR14J1, GATA1, BEST1, CAMTA2, GUCY2C, FLVCR1, MVP, TGM3, GPR17, SPATA7, ATP11B, PARP11, CCT5, RPS6KA2, CRB3, LRRC8A, CSNK2A2, MAPK10, SEMG1, CHMP6, SLC10A5, CRH, PPP3R2, MTG1, ITGAV, RARS2, CCBE1, TBL1XR1, CAT, CLC, LGALS9, INSRR, HDAC3, RNF14, NECTIN1, CXCL14, KARS1, SUCNR1

Column: peerj-13-20467-s006.xlsx-c5_go_v2023_2_Hs_symbols-Unnamed_117
Genes (1336): EIF2B2, SFRP2, GRAMD1A, STMN1, KCNJ8, SLC30A8, CLRN1, CDC42, CHMP4A, ATAT1, CNTF, PDK4, ARL6IP5, FAM3B, SNCA, VCL, CCL5, ARMCX5-GPRASP2, CALR3, SMG6, CITED1, CCR2, ZPR1, OCEL1, FMN2, CLEC4E, IMPA1, S1PR1, BPI, COL12A1, TMBIM6, GRK1, DAPL1, CDH17, TASL, EFCAB9, SH2D1A, RPA1, CAMK1D, PNLIPRP2, CALM1, SLC2A5, PFN2, PDPN, GAA, HMBOX1, DCPS, HOXC4, DVL1, CLU, APOA5, TNFSF4, OGT, MAP6, PLA2G4F, HPCA, GRB10, FGB, FERMT3, SLC30A1, GPN1, JUP, H3-3A, TGFBR3, NOS3, MSRB1, ID1, ZFP42, SRC, SLC37A4, XCL1, CLIP2, PRKCE, COL18A1, MAGEA3, IRF3, CDC7, GARNL3, PUS10, VPS8, ZFAND2A, RECQL4, RUBCNL, CHMP4C, TREM1, PPBP, HOXB3, CASP1, PARN, MARK4, MTG2, PIAS4, HCRTR2, MAP3K7, SLC2A2, RGMA, RAP1GDS1, GJD3, SH3BGRL, ARFGEF1, LRWD1, UGT1A6, ATP8A1, NRP1, PKD1, OR2AG1, FGF12, CES1, TGM3, FAF1, NECTIN1, DNAH14, NEGR1, BIRC2, THRB, HPN, FBP1, FOXN2, KCNJ5, ENAH, BAAT, THBS1, PTK2B, RGS5, GALNTL6, OCSTAMP, FREY1, ZFP36, ARPC1A, SMC6, DYRK1B, CPM, CEP85, BTG4, TRMT10B, PARK7, UTY, RCC1L, IL10, ARMC12, SREBF2, MYO9B, DTYMK, PHLDB2, PICK1, LIF, GAPVD1, FGG, SERPINB4, KRTAP13-4, CARMIL1, HLA-DRB1, POU4F1, IGF2BP3, TNFSF11, MITF, RANBP3L, H2BC4, RSPO2, STIM2, CSF1, SH3GLB1, MPO, OPRK1, DSE, IFNAR1, SVIP, TBCD, DMD, TNFAIP3, LRRC8D, ADI1, ESR1, RAB9A, TP53, CAT, SMAD2, SLC41A1, TGFB3, CNOT8, MEFV, KDELR2, EGR1, S100A7, CCL2, NTRK2, DRC3, ATP6V0E2, ATP4B, ATP7A, MAPK15, CIART, NKX3-1, DPY30, CDKN2B, FLCN, PYGM, HES1, CHUK, NIBAN2, CSNK1E, BCL9L, RASA1, STK11, LHX9, BMP10, NKX6-1, PATJ, GUCY2D, HTR1B, NOS2, KIZ, DUSP16, GLP1R, SYCP2, NOCT, CHP1, NOL9, NDUFB8, INSIG1, ALDH3A2, TAF10, BTC, TFE3, INHBB, PPIP5K1, ZGRF1, GNAZ, CALY, ROS1, ZNF219, CYRIA, CNOT2, APLNR, HAUS1, MYOZ1, NGF, LZTS1, SDCBP, LGMN, ATP2B2, ATP6V0B, CRTAM, NPRL2, STK39, COX4I2, RAD50, MFSD2A, CBX2, PSMD10, PRAM1, ASB9, EPHB2, PDE8B, RACK1, GIT1, HLA-DPB1, PDE4D, CD226, PKIB, PTGS2, TBX20, IL6ST, CBL, DERL2, CORO1B, CHRNA5, SLC26A3, KXD1, ATP11C, LILRB1, CYP2B6, TRRAP, SMARCD3, BRINP2, DXO, PER1, PGAP1, MTMR2, PPIF, KIF1B, OR1L4, C15orf62, GAB1, TESPA1, MZT1, THPO, DAB1, ZDHHC13, SERPINB3, SLC47A1, CEACAM1, PREX1, FZD1, ATCAY, VCPIP1, TACR1, FOXO3, HOMER3, TRAF2, PDCD5, KRT86, SELENOT, ZMYND8, CRYGN, TXLNG, CCDC22, RAB3C, GATA2, PLK2, MT-ND5, GNAO1, ENOPH1, CES2, PPP2CA, CD209, MRM1, IL21, DAPK1, ODF2, MIA3, NEURL1B, CDKN1A, OSBPL8, GPRC5A, ARHGDIA, USP8, SYF2, FYN, PKHD1, TOR1A, IL12A, CACNA1C, PCM1, LRRK2, DDX5, CYTH3, HIPK1, MIEN1, WBP2, CDK5RAP3, HLA-C, VDAC1, ARHGEF12, NCK1, RBM44, BIN1, BSCL2, UQCRB, UHRF1, CXCL13, PICALM, VTN, FURIN, PPARA, CNTD1, EGF, ORC2, USP45, SLC4A2, ZC3H12A, CCR9, NPPA, PIPOX, CCDC63, WBP11, FASTKD2, ATP1A2, CLDN7, GALNTL5, LARP1, LIMK1, SLC6A9, SAR1B, DKK1, RFLNB, SAMD8, NEDD4L, MLH3, HYAL2, HAND1, KHDC3L, RPS13, OR2A4, NKX2-3, CD40LG, SAR1A, TAF9, WNT10A, RPL11, EDN2, DPY19L4, CCL25, MPDU1, VEGFA, POU3F3, KIF25, STX7, LHCGR, SMUG1, ODAD3, UBE2E2, NTRK1, EGFR, SPMIP6, FGD2, UPF2, FLT1, RTKN2, IFNA21, RDH16, CARTPT, SKOR2, MCOLN1, ATP8B1, E2F8, KCNC3, COL6A5, PMP22, EIF2AK3, NOD1, IL2, PNPLA2, DUSP2, DACT1, LIG4, RSF1, ITCH, TH, CSNK2A1, DHX58, LDHC, PRKACA, MAP2K7, CTSL, EIF3E, USP33, CDKL5, GSKIP, STXBP3, TNFSF18, FADD, CDK2, PLAAT4, DOK5, CX3CL1, RTN4RL1, ATP6V1B1, MFAP5, CAD, HMGCR, DLAT, SDHC, GOT1, PTAFR, SMPD1, C2CD2L, TNFRSF1B, FOLR1, GLRA3, SEMA4F, CLDN3, CFL2, CLCF1, DONSON, SMARCB1, C3AR1, CAV2, MT-ND1, COL4A6, CXCL3, PYCARD, RO60, RNF183, RHOU, LIN7C, OR8U8, HCK, CHRNB3, NR1D1, IGFBP1, IDH1, SYMPK, PARP1, NOP2, RARB, F5, SOD2, RHOJ, PDE9A, FABP1, CD274, FOXP3, RB1, TMED9, EDN1, SRF, LATS2, DLX6, CASP8, SLC6A8, CARD11, NUPR1, SLC7A9, TAF7, NOTCH2NLB, GRIN2A, CHODL, USH1C, KCNJ16, SYT8, SETDB2, CYSLTR1, LEP, MAP1LC3A, KCNE1, GPX1, CCR7, FEZF1, ITGAX, METAP1, DMRTC1, TTBK2, LRAT, NOTCH1, VMP1, CCNY, GJC2, ATF2, MMP14, CHD7, DDB1, SLC8A1, PIK3R6, MYO1C, MAPK1, HDAC6, EIF2B5, BAG6, PEMT, DAG1, PTPA, GRXCR2, FBXO38, BARX1, PELI1, TMEM98, HIPK2, MT1F, FOS, SLC12A2, LAMA5, RYR2, MSH6, RAB12, NPC1, VWC2, ETS1, HENMT1, TEX15, ZDHHC21, ADCY7, MNAT1, LIPA, BAX, RPSA, GPR183, CAND1, CDH2, VMA22, CAMK2A, ARFGAP3, KIF1A, F2, NPHS2, TRMT9B, SIRT3, BMPR1A, BOK, MMD, KIT, COPS6, NDUFB5, CAMK4, UCHL5, YIPF2, CBLC, DLGAP4, DNA2, TYK2, ATP2C1, IRS1, MIER3, NKX2-1, CLCN1, PPP1R27, CACNB2, BRMS1, SEBOX, GNAI2, SPACA6, PSEN2, TNFAIP6, HLA-DPA1, MPHOSPH10, FOXK2, MAPK3, CD19, PIP5K1B, CFP, PARL, HACD4, BCR, ILK, MIF, PTK2, MECP2, H4C9, DAP3, CYB561, TP63, CRLF3, MMP13, SYVN1, F2RL1, NRSN1, STAP1, SULF1, IFNK, BHLHE40, OSMR, COPS4, NSUN2, WNT10B, SERPINE1, EDEM2, WFS1, ARHGAP42, LPIN3, ROPN1L, PRDX3, LRRC8C, MED20, TRAPPC4, INPP5E, DNPH1, ZNF683, CASK, CXCR4, IRX3, SMURF1, GRID2, SH2D3A, SKI, PDGFC, FLRT3, DHX9, WHRN, TNFRSF11A, CLN3, ATP2A1, GAB2, ATOH7, SASH1, FUT7, ITGA3, GBA2, ZNF207, CEP126, CDC27, CSNK1D, SFPQ, CCNP, EPHB4, USP12, CCDC66, WNK1, PTPRN, SDC1, NFYA, HNRNPA2B1, SWI5, TNNC1, FTMT, CLCN4, CHCHD1, BARHL1, TREX1, DHPS, JAG1, CPNE5, CAMK2B, CRYBA1, PHF12, SLC18A3, MRPL20, B3GNT8, IL18, PI4K2A, EPS8L1, PAX2, USE1, LFNG, MYO6, WRN, MVK, FZD7, TMED2, BCAN, PML, P2RY6, TRAF6, CEP162, ESPN, GBF1, ATXN10, HAS2, SLC2A6, PGD, CECR2, PLA2G2F, CD40, SGK1, SIX1, GNB5, LYN, MNS1, ECI2, RNF167, WNT7B, PRKAA1, PHOX2B, MYO18B, SLIT2, INAVA, THBD, MPP7, CPLX2, MIOX, DICER1, P4HB, C4BPA, MYH1, ITGB4, RRH, MSN, CLCNKA, HTRA2, MYT1L, KIAA1755, CCL3, RNF144A, SOS1, CERS1, TICAM2, GPR15LG, FKBP1B, KLHL22, GCH1, MMACHC, CENPV, BCL7A, SLC8A2, APOBEC3C, CATSPER4, KCNJ12, JUND, SMOC2, PGP, CDH23, EIF4A1, EIF2D, EP300, KIFC1, PUM2, EPHA3, NUP62, CASZ1, EHD3, INHBA, LY96, COBL, ERI1, ENO1, AP3B1, P4HTM, BMI1, EGFL6, LTB, INPP5D, CDK12, ATP6V0D1, BAIAP2, IL6, GALNT2, SLC46A1, EME2, EXOC3, KCNV1, NCF1, IGLL1, SLC1A2, GAL, BST2, KCNQ1, MAPRE1, BMP6, SLC4A9, SLC10A6, KDM5B, MRPL37, DIXDC1, POMGNT2, APOB, CRIPT, EFTUD2, MACC1, RBPJ, CLDN20, THOC5, CGNL1, FMR1, AMPD2, SRP54, RPS6KB1, CDK11B, SASH3, FGF10, MACF1, CER1, SYK, CDK5R1, NSL1, IFNG, CDC26, MUSK, HOMER1, DLG1, CNOT9, ITPR3, DNAAF19, LIME1, SHH, UBB, ATP13A4, CXCL5, ASH1L, INO80C, DCDC1, RNASEL, BCL9, BCL2L1, KCNJ11, DNAAF5, EPHB3, RNF180, CAV1, POLE, SOX11, UBA2, CYP4F2, MGARP, RRAGD, CTSC, IL4R, MACROH2A2, TPPP2, CCNA2, MTCH1, EHMT2, CCT6B, CD8B, DSP, GLI3, FCGR2B, TAFAZZIN, SELE, MEF2C, CNR2, FPR2, DPP4, PAQR8, IFNE, CD7, FSHB, CPS1, HSP90AB1, PHOSPHO1, NR2F6, STMN2, INMT, RNF220, PRKCD, IHH, NEUROD2, PLA2R1, RPS2, IMPA2, SHTN1, EBP, TAF11L2, DRD2, CYTH1, PPM1D, BTN3A3, FLVCR1, NTSR1, ERCC2, MAPK11, HEY1, MEAK7, ZW10, GNB3, ATP6AP1, COQ3, S1PR2, KHSRP, RAD51, BIRC7, FBXL4, DBH, FOSL2, TUT1, MTSS2, TNFSF14, NDUFA6, RP1L1, TSNAX, MTHFD2L, SLC22A16, PDHB, PPCS, RP1, TOM1L1, LPCAT3, EPHA7, FBXL3, ZC3H8, HEY2, NSUN7, CRABP2, PLSCR5, ATPSCKMT, PRDX4, LILRB4, WNT2B, ZDHHC20, TOP6BL, CD34, EPHB1, FBXO28, ATP6V0A1, CYBA, PRKCZ, MED18, DTX1, IL22RA2, CAPRIN1, BCL2L11, LRRC15, KIFAP3, EHD1, HSPG2, DVL2, P2RX7, RCSD1, FES, PLAT, NLRX1, TRIM28, SLC1A3, HADHA, OR14K1, AURKC, GPM6B, BTD, GCAT, TSC1, DOC2A, G3BP1, PLPP6, NT5C2, ALDH1L2, PHF19, DSEL, NRP2, MYOG, SLC26A2, PLXND1, CDK5R2, TIFAB, SPHK1, NEIL1, RBBP7, PLCL2, PCSK4, TMEM79, TOMM34, CWF19L1, PBK, CX3CR1, HTR5A, IL1A, CLASP2, TADA2A, TLR2, LRRC32, SIRT4, TNF, IL18RAP, AGPAT4, BCL10, CHRNA3, PAEP, BMP7, BHLHA9, CD1C, SLC25A5, GPLD1, DZIP1, ATP6V1C2, SLC38A9, BDNF, PIK3CA, CDK5, NR5A1, PACSIN2, PDLIM5, MAP2K1, SNX30, CRHBP, CYP27B1, SUPT16H, GH1, FLNB, CD24, DCK, BGLAP, KCNB2, METTL17, CARF, GABRD, IFT38, CCAR1, TEK, GFI1B, PF4, PIP4K2A, ST3GAL4, SP100, BST1, CTRB2, HEATR3, CXCL8, FFAR2, UBA52, CTNNA2, MSTN, RFFL, PER2, SEMA4D, CLVS1, GPI, NGLY1, ZDHHC11B, GREB1L, PBX1, SULT1C4, CXCL16, GLIS2, MPRIP, PRKN, HIF1A, FPR3, DDX3X, STIL, PVALEF, LRP5, QPCT, CLEC2D, INS, OR13D1, SFRP1, USP10, SLC6A3, NDUFS5, PRKAG3, SUN2, DNAJA1, IRS2, DDX60, CASP9, PTPN3, TP53INP1, SLC25A32, SHOC2, YTHDF2, PSEN1, BET1, CFHR4, SEH1L, HLA-DRB5, CDK5RAP2, LCMT1, BRD8, TOB1, BCL3, PRKD1, MED1, PGAP4, RBMY1A1, IDO1, PRKCB, SHANK1, SEMA3A, SLC25A3, TBX1, STUB1, PRXL2B, GSK3B, CHRNA4, SLC5A6, FZR1, CUL4A, GLRX2, IL4, MYO1B, SOAT2, OR1D2, EGR2, DOCK7, CTTN, NRDE2, WIPI2, PCNA, RNF157, STH, CLSTN1, IL1B, GAMT, SCN5A, VHL, JAK1, HSPA1B, HSP90AA1, TMOD3, DCTN1, DNMT3L, DDX17, NKD1, CAMSAP2, MT-ND4L, FBXO3, SLC4A7, LEFTY1, WNT5A, SEC23IP, PPP3CC, FBXW11, PDF, IL23A, SH3RF1, LTA4H, GRN, ATP2A3, DKK3, HSPB8, PLA2G10, MAPK14, OAZ3, NLGN2, PSIP1, GFAP, CABP1, SEMA6D, CD200, HTR1D, TGFB1, DUT, DRC5, PKD2L1, ZNF830, CHRM1, ERBB4, WNT7A, RILP, CCT6A, GNAI1, PLA2G4A, ITPRIP, CAPN2, PSENEN, GIP, ATP12A, HSD17B1, TNFRSF13B, FGF13, CYFIP2, PRKG1, MORF4L2, CFAP221, CEMIP, CIB1, WDR47, CFLAR, CCDC81, WNT3, ARFGAP1, PLA2G5, SLC11A2, HSPA2, STX4, TERT, RAMACL, DEFB104A, SLC6A13, PCID2, STXBP1, MMS19, MBD2, B4GALT5, PTGR2, IL34, PIAS2, CSHL1, TRPC3, CNMD, USP49, SMG1, SYT5, HFE, UVRAG, NAT1, CDK9, SLC25A22, SPESP1, SLC45A3, FZD6, SPTBN5, TREM2, CHMP4B, IFNA5, GBP2, DOK1, CAMK1, GPR4, GFI1, SLX4, SEMG2, SLC38A6, HMGB1, ARRB2, SLC11A1, CD3E, CHRNB2, JUN, EDNRB, GNA13, RAB5A, PPP1R15A, CD74, ASPSCR1, EDEM1, NAGLU, HNRNPC, EIF2B1, SREBF1, KATNBL1, PLA2G15, F12, H2BC12L, IGFBP3, FUT2, PCDHB14, JAK3, SEPTIN5, SHANK2, STX8, CTSK, SMC5, RNF41, GPHRB, LARS1, PRKAR1A, ECM1, CACNG4, MLLT3, CNBP, COL4A4, TCF21, ATP5F1E, BAK1, CCT8, CEBPA, POLDIP3, PPID, LDB1, CALR, CIMAP3, PLCE1, ELANE, GOLPH3L, MAPKAPK2, DNAJC15, RPL28, FSTL5, CSTF2T, ITGB1, CCL11, CRIM1, TYROBP, PTEN, WDFY4, KPNA7, ETV2, DYNLT4, CAMK2D, SESN1, RAB11B, NOVA1, TNN, VASH1, NF1, NPR2, ERLIN2, GNRH1, FSHR, GSTP1, KITLG, GYG1, ARL1, CCT4, AXL, PTPN6, SLC17A1, KIF5A
